Paper: PMC8063395
Source: Rummagene, which extracts columns of genes from supplementary tables. Genes are given as human symbols even where the study used another organism, and not in the table's order.

Column: 13059_2021_2324_MOESM5_ESM.csv--Experiment_target
Caption: that have G4-forming potential [26] at promoters (1 kb upstream TSS as well as **5**)  Additional file 5: Table S4. Randomization of control sites (potential G4, open chromatin, promoter&5’UTR, no endogenous G4) in open chromatin. Genomic associations of endogenous and control sites are contrasted for K562 cells
Genes (262): AGO1 ZNF316 SNIP1 SRSF7 BHLHE40 BRD4 DEAF1 GTF2F1 ZNF407 NFE2 CBFA2T2 ZNF639 E2F8 PHF8 BACH1 E2F1 U2AF1 FOS NFXL1 THAP1 PRPF4 TCF7L2 CTCF ZZZ3 YY1 ATF3 STAT5A RNF2 IRF1 SIRT6 KDM5B YBX3 RBM39 ARID1B CBX5 NELFE PKNOX1 ZNF318 NCOA6 GATA2 RB1 TAF9B SRSF1 ASH1L MCM7 NEUROD1 KLF16 POLR2A MYC ZSCAN29 MCM3 H2AZ1 FOXM1 NR3C1 FOSL1 MTA3 L3MBTL2 ARHGAP35 ZFP91 MTA1 CBX3 NFIC RBBP5 TRIM28 HCFC1 SMAD5 ELK1 BMI1 ZBTB40 BRD9 RAD21 ZNF184 E2F4 ZNF592 TBL1XR1 XRCC5 RCOR1 SUZ12 FOXK2 EZH2 ZBTB2 HDAC6 MXI1 PHB2 HNRNPK KHSRP DPF2 JUNB SUPT5H NCOA1 RFX5 TARDBP PCBP2 KDM4B SMARCB1 CCNT2 ZNF143 DDX20 GATAD2A JUND SMC3 ZKSCAN1 EGR1 ZBTB7A SAP30 KDM1A XRCC3 PHF21A MYBL2 LEF1 ZHX1 REST BCLAF1 MYNN ATF7 RBM25 USF2 RUNX1 ETS1 HDGF MAZ RLF LARP7 TBP FUS IKZF1 NR2C1 SMARCE1 KAT8 ZMYM3 NFYA CEBPZ MAX EMSY CTCFL STAT2 TOE1 NFRKB TEAD4 NCOA2 CBFA2T3 EP400 TCF12 E2F7 HLTF TAF7 NKRF DNMT1 FOXA1 ZBTB11 RBM14 E4F1 CHAMP1 TAF1 SKIL CUX1 ARNT SIX5 MBD2 POU5F1 SETDB1 SMAD1 CREB3L1 SMARCC2 SAFB USF1 ZC3H11A CSDE1 ZBED1 GTF2B MEIS2 CREM EP300 FIP1L1 MITF HNRNPLL GATA1 RAD51 CEBPB MCM2 NFYB MAFK NONO CBX1 TAF15 SP1 ETV6 RBM15 SOX6 SRSF3 TRIM25 NR2C2 SP2 NRF1 ZBTB33 ATF4 SMARCA4 ELF4 TAL1 ZNF24 CHD2 HMBOX1 HNRNPH1 MGA TCF7 E2F6 POLR2B NBN NR2F6 MLLT1 ILF3 ZNF263 POLR2G UBTF MTA2 CHD1 MIER1 NFATC3 SIN3B ELF1 MNT ZNF830 SIN3A JUN GMEB1 PRDM10 STAT1 BCOR CDC5L RBFOX2 ARID3A PTBP1 ZFP36 RFX1 CTBP1 GATAD2B SRF HDAC2 ZC3H8 SPI1 ZMIZ1 GABPB1 ZBTB5 PHF20 SREBF1 ESRRA EHMT2 ARID2 GABPA PYGO2 HDAC1 HNRNPL SFPQ IRF2 PML HMGN3 TRIM24 AFF1 RBM22 PCBP1 ZNF282 ATF2

Column: 13059_2021_2324_MOESM6_ESM.csv--Experiment_target
Caption: enrichment at endogenous G4s vs consensus binding sites obtained from JASPAR [30]. Most TFs (1**6**)  Additional file 6: Table S5. Randomization of predicted consensus dsDNA binding sites (from JASPAR) or endogenous G4s in promoters / open chromatin promoters. Enrichment at TF chromatin binding sites is contrasted for K562 cells
Genes (116): JUN ESRRA NR2F1 YY1 RFX5 ELF1 ZBTB33 LEF1 KLF13 CTCFL IKZF1 CUX1 MEIS2 NFIC E2F7 ETV1 TBP KLF16 ETV6 CTCF ZBED1 NFE2 MAFG RFX1 SRF GABPA POU5F1 ELK1 MAX CREB3L1 FOXA1 HINFP NEUROD1 NFYB ATF2 NR3C1 ZNF148 ETS1 MYC USF2 E2F4 MXI1 IRF1 HLTF SP1 REST MAFF ZNF282 MAFK FOXK2 TCF7L2 THAP1 FOSL1 MAZ NRF1 ZSCAN29 TFDP1 MEF2D ZNF740 ZNF384 IRF9 NR2C2 ATF3 MNT TCF7 E2F1 ETS2 CEBPB ATF7 E2F6 RELA TEAD2 MGA CREB3 SP2 ZNF263 MITF IRF2 USF1 RUNX1 ZNF24 NFATC3 MYBL2 PBX2 NFE2L1 NR4A1 ZNF143 TEAD4 VEZF1 FOS ZKSCAN1 ZBTB7A SREBF1 NFYA PKNOX1 ZNF274 HES1 ATF4 BHLHE40 HMBOX1 SPI1 STAT1 ELF4 GATA1 MEF2A BACH1 EGR1 NR2C1 GATA2 NR2F2 E2F8 JUND CEBPG CREM JUNB SMAD5

Column: 13059_2021_2324_MOESM3_ESM.csv--Experiment_target
Caption: to as endogenous G4s from chromatin of K562 and HepG2 cells by G4 ChIP-seq [2**3**]  Additional file 3: Table S2. Randomization of G4 ChIP-seq peaks different workspaces contrasted to TF ChIP-seq peaks from ENCODE for HepG2 cells
Genes (230): ZNF274 ZKSCAN1 KAT2B KDM3A TARDBP HNF4G CEBPZ KLF6 RCOR2 ZNF282 SAP130 GATAD1 MLX XRCC5 BRCA1 RNF2 RBFOX2 SOX6 ZNF7 NONO ETS1 SKI IRF3 HNRNPUL1 ZMYM3 POLR2A MXD4 HNF4A HCFC1 NFIA SRSF4 ZNF652 SOX13 SSRP1 ETV5 CTCF KDM1A YBX1 ZHX2 MAZ FOXP1 SP1 ZKSCAN8 ZBTB40 TFE3 PRPF4 ELF3 PHB2 HLF BRD4 NCOR1 AGO2 MYBL2 RERE ZBTB7A ZBTB25 POLR2G AGO1 TEAD1 KAT7 NFIL3 HDAC1 BCL6 NR2F1 KLF11 HHEX SNRNP70 FOSL2 ATF1 ARNT TFDP1 ZNF792 U2AF2 ATF7 EP300 HBP1 ZNF580 IKZF5 JUN THRB TCF7 DRAP1 MYRF MAX HNRNPH1 TOE1 DNMT3B MAFF HNRNPL SP5 HOMEZ TCF12 ZNF24 NRF1 ZNF3 SMARCE1 ASH2L NFKBIZ LCORL ZNF48 PTBP1 RAD51 GATAD2A PCBP1 HMG20A ZGPAT MBD1 PHF8 FUS ELF1 RFX3 GABPB1 MBD4 TFAP4 AHR RAD21 IRF2 TAF15 FIP1L1 ATM CBX2 PAF1 TAF1 FOXA3 RXRB ARID4B YY1 CHD4 ZNF205 NR2F6 RARA ZNF511 PCBP2 RXRA RBPJ TRIM22 NR2C2 BHLHE40 NBN ZNF644 MYC TEAD3 SP2 HNF1A PPARG GATA4 TGIF2 HNRNPLL ZSCAN9 TBP SIN3A RFX5 RBM39 JUND SRSF1 CREM TBX3 GTF2F1 SFPQ ARID3A RBM22 ZNF384 SOX5 ERF NFIC TBL1XR1 HDAC6 CCAR2 HNRNPK USF1 ZFP64 CHD2 MNT HMG20B NFRKB GABPA U2AF1 CEBPA DMAP1 KDM6A BCLAF1 ZNF207 FOXA1 SMAD4 CREB1 IKZF1 MXD3 ZNF614 KMT2B SMC3 KDM5A RCOR1 ATF3 SUZ12 PLRG1 SMARCC2 HDAC2 TEAD4 SRF RFXANK EZH2 RFX1 MIXL1 NFYC KAT8 MXI1 NFE2L2 USF2 SIN3B PBX2 GMEB2 ZFP36 MIER3 CEBPB TCF7L2 THAP11 MAFK ZBTB26 KLF16 KLF9 MIER2 CEBPG ZBTB33 REST EHMT2 FOXA2 ETV4 ATF2 FOXK2 SRSF9

Column: 13059_2021_2324_MOESM2_ESM.csv--Experiment_target
Caption: relationship of endogenous TF binding and G4 secondary structures. For this, we used human K56**2**  Additional file 2: Table S1. Randomization of G4 ChIP-seq peaks different workspaces contrasted to TF ChIP-seq peaks from ENCODE for K562 cells
Genes (301): NCOA4 ATF2 BCOR JUND E2F1 CUX1 NR2C2 ZNF263 DPF2 MITF NUFIP1 ELF1 PTBP1 TRIP13 ETV6 E2F4 THRAP3 NEUROD1 RNF2 KDM4B HNRNPH1 SMARCB1 CEBPZ ZNF318 CTCFL ZBTB11 SMAD5 SMARCE1 EZH2 RFX5 MXI1 PHB2 THAP1 SUZ12 E2F7 MNT JUN RBM25 ZNF592 HLTF STAT2 ARID1B USF2 SRSF7 TEAD4 ARNT ATF1 MGA ZEB2 FOXK2 TAF15 NFATC3 NR0B1 NBN NCOR1 DDX20 YBX1 U2AF2 CSDE1 ARHGAP35 PHF20 EHMT2 MYC TAF9B MCM5 XRCC5 SAP30 KLF16 RBFOX2 FUS FOS PRPF4 NR2F2 HMBOX1 UBTF BRCA1 MTA1 ZFP91 IRF2 RBBP5 SNRNP70 SKIL CBFA2T3 SUPT5H LARP7 SRSF1 MBD2 ZC3H8 SOX6 SMAD2 NCOA1 RB1 TRIM24 ZHX1 MTA3 ARID2 POU5F1 CHAMP1 SMARCA5 GMEB1 NRF1 ZMYM3 SMARCA4 BACH1 STAT5A RFX1 E4F1 POLR3A ZNF274 HDAC2 IRF1 NKRF SIRT6 ZNF639 HES1 BRF2 ZBTB2 BCLAF1 HNRNPK HDGF TCF7L2 FOXA1 REST DACH1 ZNF830 L3MBTL2 SMAD1 YBX3 DNMT1 SIN3B RLF SIN3A H2AZ1 PCBP1 YY1 NFIC AFF1 ZBTB40 RCOR1 ZBTB5 SETDB1 BMI1 SNIP1 ZBTB7A ZNF384 MEIS2 CTBP1 ZKSCAN1 ZNF282 TAF7 BRD4 ELK1 RBM39 FOXM1 POLR2B TCF7 NELFE RBM22 TBP TAF1 MEF2A MCM3 BRF1 SIX5 ZNF280A HDAC1 AGO1 SRSF3 HCFC1 PML KDM1A NCOA2 SP2 GABPB1 PCBP2 PHF8 NCOA6 EP400 ZZZ3 KAT8 CEBPB GATAD2B ZNF407 NFRKB HDAC6 RAD21 DEAF1 PKNOX1 GTF2F1 CDC5L ZBED1 NONO SMC3 TOE1 MCM2 STAT1 SPI1 ARID3A MAX ZBTB33 CCNT2 ZC3H11A TRIM28 ZSCAN29 NR2F1 ZBTB8A KHSRP ATF3 NR2C1 MTA2 TBL1XR1 CBX5 POLR2G SREBF1 CBX8 PRDM10 XRCC3 ZNF184 CBX1 HNRNPLL NFE2 RBM14 RBM15 CREM GTF2B SAFB COPS2 EGR1 ETS1 NFYB CTCF ELF4 LEF1 RAD51 CBX3 HNRNPUL1 NR3C1 BRD9 MAFK MAFF GABPA ATF7 SMARCC2 PYGO2 HNRNPL USF1 ESRRA EWSR1 POLR3G EP300 IKZF1 HDAC3 CBFA2T2 TCF12 HMGN3 POLR2A MIER1 CHD2 BHLHE40 NFXL1 ZNF24 FIP1L1 SP1 MYNN TRIM25 EMSY CC2D1A SFPQ NR2F6 ZNF316 SRF E2F6 TAL1 ZFP36 ATF4 CHD1 CCAR2 JUNB MLLT1 GATA1 U2AF1 ZMIZ1 RUNX1 TARDBP BDP1 GATAD2A MAZ CREB3L1 MYBL2 E2F8 PHF21A FOSL1 ASH1L GATA2 NFYA THRA ILF3 ZNF143 KDM5B MCM7 GTF3C2

Column: 13059_2021_2324_MOESM1_ESM.docx-1-Target
Caption: each tetrad formed from the co-planar arrangement of four Hoogsteen-bonded guanine bases (Additional file **1**)  Additional file 1: Fig. S1. Endogenous G4 landscape in human K562 and HepG2 cells. Fig. S2. Genomic association of TFs and endogenous G4s is independent of the genomic regions used for randomization and the cell line. Fig. S3. TF binding is independent of G-richness. Fig. S4. R-loops vs. endogenous G4s. Fig. S5. Double-stranded DNA consensus binding motifs vs. endogenous G4s. Fig. S6. Structural verification of oligonucleotides used in this study. Fig. S7. TFs selectively bind to G4 structures. Fig. S8. TFs are recruited to G4s in chromatin. Fig. S9. Structural specificity of TF-G4 interactions. Fig. S10. G4 ligands compete with TFs for binding to G4 structures. Fig. S11. RNA Polymerase 2 occupancy depends on TF occupancy, but not on G4s. Table S1. DNA oligonucleotides used in this study. Table S2. Western-blot quantification corresponding to Fig. 2a and S7. Table S3. Western-blot quantification corresponding to Fig. 2b. Table S4. Antibodies used in this study. Table S5. qPCR control regions for TF native ChIP experiments
Genes (35): NONO SP2 GTF2F1 FUS NFYA DEAF1 SIN3A PRPF4 HNRNPL U2AF1 HNRNPH1 RBM15 NELFE TARDBP MYC CEBPZ ZHX1 SP1 SRSF1 SETDB1 NRF1 SAFB RFX5 THAP1 IRF1 YY1 FOXA1 E2F4 BCLAF1 RBM14 CTCF ATF1 TAF15 ELK1 HNRNPLL

Column: 13059_2021_2324_MOESM1_ESM.docx-2-Unnamed_0
Genes (5): SP2 FUS YY1 MYC NRF1

Column: 13059_2021_2324_MOESM1_ESM.docx-3-Target
Genes (34): NELFE U2AF1 SIN3A ELK1 ATF1 FUS ZHX1 HNRNPLL GTF2F1 CEBPZ YY1 RBM15 SRSF1 THAP1 BCLAF1 IRF1 TARDBP E2F4 TAF15 SP2 HNRNPH1 NRF1 SP1 SAFB HNRNPL MYC NONO NFYA CTCF RFX5 DEAF1 SETDB1 FOXA1 RBM14

Column: 13059_2021_2324_MOESM4_ESM.csv--Experiment_target
Caption: is fundamental to DNA-protein interactions, we explored the relationship of endogenous TF binding and G**4**  Additional file 4: Table S3. Enrichment at G4 ChIP for TFs that have been mapped in both K562 and HepG2. The maximum enrichment was used if TFs have been mapped multiple times
Genes (126): PCBP2 SP1 CTCF EP300 XRCC5 AGO1 MNT RNF2 ZNF384 ZNF274 NR2C2 MAZ RCOR1 TBP SOX6 ARID3A GATAD2A ZFP36 HNRNPUL1 RFX1 GABPB1 EHMT2 ATF1 IRF2 ZNF644 RFX5 MYBL2 KLF16 ZBTB33 JUN ATF2 BHLHE40 HNRNPLL SMARCC2 RBFOX2 TOE1 CEBPB ARNT FOXA1 NONO HNRNPK CEBPZ MAFK KAT8 SUZ12 ZNF24 NFRKB TCF7L2 TBL1XR1 TAF1 HNRNPL GTF2F1 SNRNP70 SMC3 NRF1 ETS1 U2AF1 ZNF282 PRPF4 POLR2G SFPQ RAD51 BRD4 SRF SP2 SIN3A SIN3B ELF1 HDAC1 CREM ZMYM3 MAFF HDAC6 SRSF1 ZBTB40 NR2F6 PTBP1 KDM1A MAX TCF12 USF2 TARDBP ZBTB7A MYC RAD21 MXI1 ZKSCAN8 GABPA RBM22 PHF8 TFDP1 PHB2 ATF7 REST CCAR2 NFIC EZH2 HCFC1 FOXK2 TEAD4 BRCA1 IKZF1 ZKSCAN1 HNRNPH1 BCLAF1 ATF3 RBM39 PBX2 PCBP1 FUS U2AF2 CHD2 TCF7 SMARCE1 HDAC2 YBX1 NCOR1 POLR2A JUND CEBPG YY1 NR2F1 TAF15 FIP1L1 NBN USF1
